Paper: PMC11587917
Gene lists read by software from the paper's tables and supplementary files (Rummagene). Names were converted to human gene symbols, whatever the organism studied; row order is not kept.

Column: med-2024-0916-sm2.xlsx-Additional_File_2-Additional_File_2_Genetic_features_pathogenicity_and_phenotype_of_pediatric_patients_with_other_gene_variants_in_DMD_patients
Genes (51): AGL, SOX10, PHKB, SCN11A, LARGE1, PLA2G6, CNTN1, ELP1, PEX5, TRDN, SLC37A4, RNF216, CPT1A, NEB, DSP, LAMA4, CHAT, OPA1, ETFB, POMK, SYT14, PEX6, HADH, MTHFR, PUS1, YARS2, TTN, LAMA2, MYH8, VRK1, GAA, CLN3, PEX10, FLNC, DLAT, GBE1, SLC52A1, ATP7B, COL4A1, RRM2B, MYH7, VPS13A, KIF21A, AP5Z1, ACADVL, PDSS1, SCN5A, UGT1A1, ACADS, TRIM2, CASQ2
